Paper: PMC9114732
Source: Rummagene, which extracts columns of genes from supplementary tables. Genes are given as human symbols even where the study used another organism, and not in the table's order.

Column: DataSheet_7.xlsx-NIC_GO_circ-Unnamed_4
Caption: Click here for additional data file
Genes (13): ARHGAP15, BANK1, C4A, CEACAM1, EDNRB, EREG, GPM6A, HDC, PIK3R5, PLEK, SELP, STRA8, TFEC

Column: DataSheet_7.xlsx-NIC_GO_circ-Unnamed_13
Caption: Click here for additional data file
Genes (8): CEACAM1, EDNRB, GPM6A, KRT34, KRTAP3-1, PIK3R5, PLEK, SELP

Column: DataSheet_7.xlsx-NIC_GO_circ-Unnamed_22
Caption: Click here for additional data file
Genes (12): ARHGAP15, BANK1, C4A, CEACAM1, EDNRB, EREG, GPM6A, HDC, PIK3R5, PLEK, SELP, TFEC
